Paper: PMC5025555 (part 6 of 25)
Source: Rummagene, which extracts columns of genes from supplementary tables. Genes are given as human symbols even where the study used another organism, and not in the table's order.

Column: 12864_2016_3077_MOESM2_ESM.xlsx-Sheet_S5-Unnamed_34
Genes (779): ABT1, ADAM8, ADNP, ADNP2, AEBP1, AFF4, AHRR, AIM2, AIP, AKT1, ALX3, ALX4, AMH, ANKRD30B, ANKRD42, APBB1, APBB2, APEX1, ARHGAP35, ARHGEF2, ARID3A, ARID5A, ARID5B, ARRB1, ARRB2, ARX, ASCL1, ASCL2, ASH1L, ASPSCR1, ATF1, ATF4, ATF7IP, ATF7IP2, ATG7, ATOH1, ATOH8, BACH2, BARHL1, BARHL2, BARX1, BARX2, BATF3, BAZ1B, BAZ2A, BCL10, BCL11B, BCL3, BCLAF1, BCOR, BHLHA9, BHLHE22, BHLHE40, BHLHE41, BIRC2, BMAL1, BMAL2, BMPR1A, BNC1, BPTF, BRD3, BRF1, BRF2, BTAF1, BTF3L4, BTG2, CAMK1D, CARD11, CASZ1, CAVIN1, CBFA2T3, CBL, CC2D1B, CCND1, CCND2, CCND3, CD19, CD34, CD40, CDCA4, CDCA7, CDCA7L, CDH1, CDK5, CDK9, CDKN2A, CDX2, CDYL, CEBPA, CEBPB, CEBPD, CERS2, CERS4, CERS5, CFAP20, CHD4, CIITA, CMIP, CMKLR1, CNOT7, CNOT8, COMMD6, COMMD7, CREB3, CREB3L1, CREB3L2, CREB3L3, CREBBP, CREBRF, CRTC1, CRTC2, CRTC3, CSNK2A2, CSRNP1, CTBP1, CTDP1, CTNNB1, CTNNBIP1, CUX1, CUX2, CYLD, DAB2IP, DAP, DAXX, DBP, DBX1, DDX3X, DEAF1, DEDD2, DGKQ, DIDO1, DLX2, DLX4, DLX5, DMBX1, DMRT3, DMRTA2, DMRTB1, DPF1, DRAP1, DRGX, DYNC2I1, DYRK2, E2F1, E2F2, E2F3, EBF1, EBF3, EBF4, EEF1A1, EGR1, EGR3, EIF2AK2, ELF2, ELF4, ELK3, ELK4, ELOA, ELOA2, ELOB, EMX1, EMX2, EN1, EN2, ENDOG, ENO1, EOMES, EP300, EPAS1, ERG, ESR2, ESRRA, ESRRB, ETHE1, ETS1, ETS2, ETV2, ETV3, ETV3L, ETV4, ETV5, ETV6, ETV7, EVX2, EYA3, FER, FEV, FIZ1, FLNA, FOS, FOSB, FOSL2, FOXC1, FOXD1, FOXD2, FOXD3, FOXE1, FOXF1, FOXF2, FOXG1, FOXJ1, FOXJ2, FOXJ3, FOXK2, FOXL1, FOXL2, FOXN1, FOXN3, FOXO1, FOXO3, FOXO4, FOXO6, FOXP1, FOXP2, FOXP4, GAS6, GAS7, GATA2, GATA3, GATA4, GATA5, GATA6, GATAD1, GATAD2A, GBX1, GFI1, GLI1, GLI4, GLIS2, GLMP, GPBP1, GPBP1L1, GREM1, GRHL2, GRHL3, GSK3B, GSX1, GTF2A1, GTF2F2, GTF2H4, GTF2H5, GTF2IRD1, GTF3A, GTF3C1, HAND2, HAX1, HCFC1, HCK, HDAC3, HDAC5, HDAC7, HES1, HES2, HES3, HES4, HES6, HES7, HEY1, HEY2, HEYL, HIC1, HIPK2, HIVEP1, HIVEP2, HIVEP3, HLF, HLX, HMG20A, HMGA1, HMGB1, HMOX1, HMX1, HMX2, HMX3, HNF1B, HNRNPD, HOXA11, HOXB1, HOXB2, HOXB4, HOXB5, HOXB7, HOXC12, HOXC4, HOXD1, HRAS, HSF1, HTT, ICAM1, ID2, ID3, IKBKB, IKZF1, IL10, IL6, INSM1, IRAK1, IRAK2, IRAK3, IRF1, IRF2, IRF4, IRF5, IRF7, IRF8, IRF9, IRX1, IRX3, IRX4, IRX5, ISL1, ISL2, ISX, ITCH, IVNS1ABP, JAZF1, JDP2, JMY, JUN, JUNB, JUND, KAT2A, KAT2B, KAT5, KAT6A, KAT6B, KAT7, KDM5B, KIF7, KLF10, KLF11, KLF12, KLF13, KLF14, KLF15, KLF16, KLF2, KLF3, KLF4, KLF6, KLF7, KLF9, KRAS, L3MBTL4, LBX1, LBX2, LCOR, LDB1, LEF1, LHX1, LHX2, LHX3, LHX4, LHX6, LITAF, LMO4, LMX1B, LRP8, LZTR1, MACROH2A1, MAD2L2, MAF, MAFA, MAFB, MAFF, MAFG, MAFK, MALT1, MAMSTR, MAPK11, MAPK7, MAPK8, MAPK9, MAZ, MED13, MED24, MEF2D, MEIS1, MEIS2, MEIS3, MEN1, MET, MITF, MIXL1, MLLT10, MLX, MLXIPL, MNT, MNX1, MRPL36, MRTFB, MSC, MSL3, MSX1, MTA1, MTA3, MTDH, MXI1, MYB, MYBBP1A, MYBL2, MYC, MYT1L, MZF1, NAB1, NAB2, NACC2, NBN, NCOA1, NCOA6, NEUROG2, NEUROG3, NFAM1, NFAT5, NFATC1, NFATC2, NFATC3, NFATC4, NFE2L1, NFE2L3, NFIA, NFIC, NFIL3, NFIX, NFKB1, NFKB2, NFKBIA, NFKBID, NFKBIE, NFKBIZ, NFYB, NHLH2, NKRF, NKX1-1, NKX2-1, NKX2-2, NKX2-3, NKX2-6, NKX3-1, NKX6-2, NKX6-3, NLK, NOC2L, NOD2, NOTCH1, NPAS1, NPAS4, NR1H2, NR2C1, NR2C2, NR2E1, NR2F1, NR2F6, NR3C1, NR4A3, NR5A1, NR6A1, NRF1, NTHL1, OCA2, OLIG1, OLIG2, OLIG3, ONECUT1, ONECUT2, ONECUT3, ORAI1, OSR1, OTP, OTX1, OVOL1, PARP1, PATZ1, PAX2, PAX3, PAX5, PAX7, PBX3, PDX1, PER1, PER2, PHC2, PHF1, PHF20, PHOX2A, PIAS1, PKNOX1, PLA2G10, PLAGL2, PLK1, PMF1, POGZ, POLR2B, POLR2D, POLR2E, POU2F2, POU2F3, POU3F1, POU3F2, POU3F3, POU5F1, POU6F1, PPARA, PPARD, PPARGC1B, PPP1R13L, PRCC, PRDM1, PRDM14, PRDM2, PRDM4, PRKCB, PRKCD, PRKCE, PRKCQ, PRKD2, PRMT2, PRNP, PRRX2, PSMA6, PSMA7, PTCH1, PTEN, PTHLH, PTTG1, PTTG1IP, PURB, PUS1, PYDC1, RAB23, RARA, RARG, RASSF1, RAX, RB1, RB1CC1, RBBP8, RBCK1, RBFOX2, RBL1, RBPJ, RCAN1, RCOR1, RCOR2, REL, RELA, RELB, RELT, RERE, REST, REXO4, RFX1, RFX3, RGCC, RIPK1, RNF10, RNF4, RPS6KA1, RPS6KA4, RPS6KA5, RPTOR, RREB1, RUNX3, RXRA, SALL1, SALL3, SALL4, SATB2, SCARF1, SCMH1, SCRT1, SCRT2, SETD6, SF1, SFRP5, SGK1, SHH, SHOX2, SIAH1, SIK1, SIM2, SIN3A, SIRT1, SIRT6, SIX2, SIX3, SIX5, SKOR1, SLC2A4RG, SMAD2, SMAD3, SMAD6, SMAD7, SMARCA4, SMARCA5, SMARCB1, SNAI1, SNAI3, SNAPC2, SNAPC4, SND1, SOST, SOX1, SOX10, SOX12, SOX17, SOX21, SOX4, SOX8, SOX9, SP100, SP110, SP3, SP4, SPEN, SPHK1, SPI1, SPIB, SRCAP, SREBF1, SREBF2, SRF, SRI, STAT3, STAT5A, STAT5B, STK4, SUB1, SUPT6H, TAB2, TACC1, TACC3, TADA2B, TAF1D, TAF4, TAF5L, TAF6L, TAF9, TARDBP, TBK1, TBL1X, TBPL1, TBR1, TBX1, TBX15, TBX2, TBX21, TBXT, TCEA2, TCF12, TCF20, TCF24, TCF25, TCF3, TCF7, TCF7L1, TCF7L2, TEAD1, TEAD3, TEAD4, TEF, TFAP2C, TFAP2E, TFAP4, TFCP2, TFEB, TGIF1, TICAM1, TLE1, TLR9, TLX1, TLX3, TNF, TNFAIP3, TNFRSF10A, TNFRSF11A, TNFRSF4, TNIP2, TONSL, TRAF1, TRAF2, TRAF3, TRAF5, TRERF1, TRIB1, TRIB2, TRIM14, TRIM25, TRIM26, TRIM28, TRIM38, TRIM52, TRIM62, TRIM8, TRPS1, TSC22D1, TSC22D2, TSC22D4, TSHZ1, TTC8, TWIST1, TWIST2, TXN, UBC, UBE2I, UBE2V1, UBP1, UBR5, UBTF, UNCX, URI1, USF1, USF2, USP7, VAV1, VDR, VEGFA, VENTX, VEZF1, VSX1, WNT1, WNT3A, WNT5A, WT1, WWOX, WWP2, XBP1, YAP1, YBX1, YWHAZ, YY1, ZBTB17, ZBTB25, ZBTB35, ZBTB38, ZC3H12A, ZEB2, ZFAT, ZFHX3, ZFP36L1, ZFP36L2, ZFP37, ZFPM1, ZHX2, ZIC2, ZIC5, ZKSCAN2, ZMYM2, ZMYND8, ZNF165, ZNF217, ZNF24, ZNF250, ZNF260, ZNF263, ZNF274, ZNF280B, ZNF292, ZNF345, ZNF354A, ZNF367, ZNF384, ZNF398, ZNF423, ZNF438, ZNF467, ZNF496, ZNF518B, ZNF623, ZNF630, ZNF668, ZNF696, ZNF750, ZNF770, ZNF836, ZSCAN2, ZSCAN20, ZSCAN22, ZXDC

Column: 12864_2016_3077_MOESM2_ESM.xlsx-Sheet_S5-Unnamed_35
Genes (932): ABT1, ADAM8, ADD1, ADNP, ADNP2, AEBP1, AHRR, AKNA, AKT1, ALK, ALX1, ALX3, ALX4, AMH, APBB1, APEX1, AR, ARID3A, ARID3B, ARID4A, ARID5A, ARID5B, ARNT2, ARRB1, ARX, ASCL2, ASPSCR1, ATF1, ATF3, ATF7IP, ATMIN, ATOH8, BACH1, BACH2, BARHL1, BARHL2, BARX1, BARX2, BATF3, BAZ1B, BAZ2A, BBX, BCL11B, BCL3, BCL6, BCOR, BHLHA9, BHLHE22, BHLHE40, BMAL1, BMP7, BMPR1A, BNC1, BNC2, BPTF, BRD3, BRD7, BRF1, BRF2, BSX, BTG2, BUD31, CAMK1G, CAMK2A, CASZ1, CAVIN1, CBFA2T3, CBFB, CBL, CC2D1B, CCNA1, CCND1, CCND2, CCND3, CD19, CD34, CD40, CDCA4, CDCA7, CDCA7L, CDH1, CDK2, CDK5, CDK9, CDX1, CDX2, CDYL, CEBPA, CEBPB, CEBPD, CEBPG, CENPF, CERS2, CERS4, CERS6, CFLAR, CHD4, CITED1, CITED2, CLOCK, CLU, CMIP, CREB1, CREB3, CREB3L1, CREB3L4, CREB5, CREBBP, CREBRF, CREM, CRTC1, CSF3, CSNK2A1, CSNK2A2, CSRNP1, CTBP1, CTDP1, CTNNB1, CUX1, CUX2, CYLD, DAB2IP, DACH1, DACT1, DACT2, DAP, DBP, DBX1, DBX2, DCSTAMP, DDX3X, DEAF1, DGKQ, DIDO1, DLX2, DLX3, DLX4, DLX5, DLX6, DMAP1, DMBX1, DMRT1, DMRT3, DMRTA1, DMRTA2, DMRTB1, DMTF1, DOT1L, DPF1, DPRX, DRGX, DUXA, DYNC2I1, DYRK2, E2F3, E2F5, E2F8, EBF2, EBF3, EBF4, EDEM2, EEF1A1, EGLN1, EGR1, EGR3, EGR4, EHF, ELF2, ELF4, ELK3, ELK4, ELOA, EMX1, EMX2, EN1, EN2, ENC1, ENDOG, ENO1, EOMES, EP300, EPAS1, ERCC4, ERG, ESR2, ESRRA, ESRRB, ETHE1, ETS1, ETS2, ETV1, ETV2, ETV3, ETV3L, ETV4, ETV5, ETV6, EVX1, EVX2, EZH2, FEV, FIZ1, FLNA, FOS, FOSB, FOSL2, FOXA2, FOXA3, FOXB1, FOXB2, FOXC1, FOXC2, FOXD1, FOXD2, FOXD3, FOXD4, FOXE1, FOXE3, FOXF1, FOXF2, FOXG1, FOXH1, FOXI1, FOXI2, FOXJ1, FOXJ2, FOXK1, FOXK2, FOXL1, FOXL2, FOXN1, FOXN3, FOXN4, FOXO1, FOXO3, FOXO6, FOXP1, FOXP2, FOXP4, FOXQ1, FOXS1, FZD1, FZD2, GABPA, GABPB1, GAS6, GAS7, GATA2, GATA3, GATA4, GATA5, GATA6, GATAD1, GBX1, GBX2, GFI1, GFI1B, GLI1, GLI2, GLI3, GLI4, GLIS2, GLIS3, GRHL1, GRHL2, GRHL3, GSC, GSK3B, GSX1, GSX2, GTF2A1, GTF2A1L, GTF2H1, GTF2H5, GTF2I, GTF2IRD1, GTF3C5, HAND1, HAND2, HCFC1, HCK, HDAC11, HDAC2, HDAC5, HDAC7, HDAC9, HELT, HES1, HES2, HES3, HES4, HES6, HES7, HEY1, HEY2, HEYL, HHEX, HIC1, HIF3A, HIPK1, HIPK2, HIVEP1, HIVEP2, HLF, HMBOX1, HMG20A, HMGA1, HMGA2, HMGB1, HMGB2, HMOX1, HMX1, HMX2, HNF1B, HNF4A, HNRNPD, HNRNPK, HOXA11, HOXA2, HOXA3, HOXB1, HOXB4, HOXB5, HOXB7, HOXB9, HOXC11, HOXC12, HOXC4, HOXC9, HOXD1, HOXD11, HOXD4, HOXD8, HR, HRAS, HSF1, HSF4, HTT, ID1, ID2, ID3, IKBKB, IKZF1, IL4, INSM1, IRAK1, IRAK3, IRF1, IRF2, IRF4, IRF5, IRF7, IRF8, IRX1, IRX2, IRX3, IRX4, IRX5, IRX6, ISL1, ISL2, ITCH, IWS1, JAK2, JAZF1, JMY, JUN, JUNB, JUND, JUP, KAT2A, KAT2B, KAT5, KAT6A, KAT6B, KCTD1, KCTD15, KDM5A, KDM5B, KIF7, KIRREL1, KLF10, KLF11, KLF12, KLF13, KLF14, KLF15, KLF16, KLF2, KLF4, KLF6, KLF9, KRAS, L3MBTL4, LBX1, LBX2, LCOR, LDB1, LEF1, LHX1, LHX2, LHX3, LHX4, LHX5, LHX6, LHX9, LIF, LITAF, LMO4, LMX1A, LMX1B, LRP8, LZTS1, MACROH2A1, MAD2L2, MAF, MAFA, MAFB, MAFF, MAFG, MAFK, MALT1, MAMSTR, MAP2K5, MAP3K7, MAPK11, MAPK7, MAPK8, MAPK9, MAZ, MBD1, MDFI, MECOM, MED13, MED24, MEF2C, MEF2D, MEIS1, MEIS2, MEIS3, MEOX1, MEOX2, METTL21A, MIXL1, MKX, MLXIPL, MMP14, MNT, MNX1, MORF4L1, MRPL36, MRTFA, MSX1, MSX2, MTA1, MTA2, MTA3, MTDH, MXI1, MYB, MYBBP1A, MYBL2, MYC, MYCN, MYD88, MYOD1, MYOG, MYT1, MYT1L, NAB1, NAB2, NACC2, NCOA1, NCOA6, NEUROD1, NEUROD2, NEUROG1, NEUROG2, NEUROG3, NF1, NFAM1, NFATC1, NFATC2, NFATC3, NFATC4, NFE2L3, NFIA, NFIB, NFIC, NFIL3, NFIX, NFKB1, NFKB2, NFKBIA, NFKBID, NFX1, NFYA, NHLH2, NKX1-1, NKX1-2, NKX2-1, NKX2-2, NKX2-3, NKX2-4, NKX2-5, NKX2-6, NKX2-8, NKX3-1, NKX3-2, NKX6-1, NKX6-2, NKX6-3, NLRC5, NLRP12, NLRP3, NOBOX, NOCT, NODAL, NOTCH1, NPAS1, NPAS2, NPAS4, NR1D1, NR1D2, NR1H2, NR1I2, NR2E1, NR2F1, NR2F2, NR2F6, NR3C1, NR3C2, NR4A1, NR4A2, NR4A3, NR5A1, NR5A2, NR6A1, NRF1, NTHL1, OCA2, OLIG1, OLIG2, OLIG3, ONECUT1, ONECUT2, ONECUT3, ORAI1, OSR1, OTP, OTULIN, OTX1, OTX2, OVOL1, OVOL2, PARD6A, PARP1, PARP10, PATZ1, PAX2, PAX3, PAX5, PAX7, PAX8, PAX9, PBX3, PBXIP1, PDLIM1, PDX1, PER2, PFDN1, PGR, PHC2, PHF20, PHOX2A, PHOX2B, PHTF2, PIAS1, PIM1, PITX2, PITX3, PKD1, PKNOX1, PKNOX2, PLAGL1, PLAGL2, PLPP3, PMF1, POGZ, POLR1G, POLR2E, POLR2H, POLR2I, POU2F2, POU2F3, POU3F1, POU3F2, POU3F3, POU4F1, POU4F2, POU4F3, POU5F1, POU6F1, PPARA, PPARD, PPARGC1B, PRCC, PRDM1, PRDM14, PRDM16, PRDM4, PRKAA1, PRKCA, PRKCD, PRKCE, PRKCZ, PRKD1, PRKD2, PRMT2, PRNP, PROX1, PRRX1, PRRX2, PTCH1, PTEN, PTF1A, PTGIS, PTHLH, PTTG1IP, PURB, PUS1, PYDC1, RARA, RARG, RASSF1, RAX, RAX2, RBFOX2, RBL2, RBPJ, RBPJL, RCOR1, RCOR2, RELB, RELN, RELT, RERE, REST, REXO4, RFX1, RFX3, RFX4, RFX8, RFXAP, RGCC, RIPK1, RIPK2, RIPK4, RNF4, RORA, RORB, RORC, RPS6KA1, RPS6KA4, RPTOR, RREB1, RUNX3, RXRA, SALL1, SALL2, SALL3, SALL4, SATB2, SCAND3, SCAP, SCARF1, SCGB3A1, SCGB3A2, SCMH1, SCRT1, SCRT2, SEBOX, SETD6, SHH, SIAH1, SIGIRR, SIK1, SIM1, SIM2, SIN3A, SIRT1, SIRT6, SIVA1, SIX1, SIX2, SIX3, SIX4, SIX5, SIX6, SKI, SKOR1, SLC2A4RG, SMAD2, SMAD3, SMAD4, SMAD5, SMAD6, SMAD7, SMAD9, SMARCA4, SMARCB1, SMO, SNAI1, SNAI2, SNAI3, SOHLH2, SOST, SOX1, SOX10, SOX11, SOX12, SOX13, SOX14, SOX17, SOX2, SOX21, SOX3, SOX4, SOX5, SOX8, SOX9, SP100, SP2, SP3, SP4, SP6, SP7, SP8, SPDEF, SPEN, SPIB, SRA1, SRCAP, SREBF1, SREBF2, SRF, STAT3, STAT5A, SUMO1, SUPT3H, SUPT4H1, TACC1, TACC3, TAF10, TAF12, TAF1B, TAF1C, TAF4, TAF5L, TAF6L, TAL1, TBK1, TBPL1, TBX1, TBX15, TBX18, TBX19, TBX2, TBX20, TBX3, TBX4, TBX5, TBXT, TCF15, TCF20, TCF25, TCF3, TCF4, TCF7, TCF7L1, TCF7L2, TCFL5, TEAD1, TEAD2, TEAD3, TEAD4, TEF, TFAP2A, TFAP2B, TFAP2C, TFAP2D, TFAP2E, TFAP4, TFCP2L1, TFDP1, TFE3, TFEB, TGFB1, TGIF1, TGIF2, THRB, TLE1, TLE4, TLX1, TLX2, TLX3, TNFAIP3, TNFRSF10A, TNFRSF11A, TNFSF11, TNIP2, TONSL, TP73, TRAF2, TRAF3, TRAF5, TRERF1, TRIB1, TRIB2, TRIM13, TRIM14, TRIM22, TRIM25, TRIM27, TRIM32, TRIM62, TRIM8, TRPS1, TSC22D1, TSC22D2, TSC22D3, TSC22D4, TSHZ1, TSHZ3, TTC8, TUT4, TWIST1, TWIST2, TXN, UBB, UBC, UBE2I, UBE2V1, UBR5, UBTF, UFL1, UNCX, URI1, USF1, USF2, USP7, UTF1, VAV1, VAX1, VAX2, VDR, VEGFA, VEZF1, VSX1, VSX2, WFS1, WNT1, WNT3A, WNT5A, WT1, WWTR1, XBP1, XPC, XRCC6, YAP1, YBX1, YEATS4, YWHAZ, YY1, ZBTB16, ZBTB17, ZBTB20, ZBTB25, ZBTB35, ZBTB38, ZBTB48, ZC3H12A, ZEB1, ZEB2, ZFHX3, ZFHX4, ZFP28, ZFP36L1, ZFP36L2, ZFP42, ZFP82, ZFP90, ZFPM1, ZFPM2, ZHX2, ZHX3, ZIC1, ZIC2, ZIC3, ZIC5, ZMYM2, ZMYND8, ZNF135, ZNF217, ZNF263, ZNF274, ZNF280D, ZNF302, ZNF311, ZNF354C, ZNF367, ZNF391, ZNF398, ZNF423, ZNF438, ZNF444, ZNF445, ZNF467, ZNF496, ZNF518B, ZNF521, ZNF540, ZNF629, ZNF639, ZNF7, ZNF750, ZNF789, ZNF83, ZSCAN1, ZSCAN10, ZSCAN4, ZXDC

Column: 12864_2016_3077_MOESM2_ESM.xlsx-Sheet_S5-Unnamed_36
Genes (756): ABT1, ADNP, AFF4, AHRR, AKNA, ALK, ALX1, ALX3, APEX1, AR, ARID3A, ARRB1, ARX, ASCC1, ASH1L, ASPSCR1, ATF1, ATF3, ATF6, ATF7IP, ATOH1, BACH2, BARHL1, BARHL2, BARX1, BATF3, BAZ2A, BCL10, BCL11B, BCL3, BCL6, BCLAF1, BCOR, BEX1, BHLHE22, BHLHE40, BMAL1, BMP7, BMPR1A, BNC2, BPTF, BRD8, BTG2, CAMK1G, CARD11, CASZ1, CBX5, CCND1, CCND2, CCND3, CD19, CD34, CDCA4, CDCA7, CDCA7L, CDK5, CDK9, CDX2, CDX4, CEBPA, CEBPB, CEBPD, CEBPE, CEBPG, CEP162, CERS2, CERS4, CFLAR, CHCHD3, CHD4, CITED2, CITED4, CLU, CMIP, CMKLR1, CNBP, CNOT7, CREB3, CREB3L1, CREB3L2, CREB3L4, CREB5, CREBRF, CREM, CRTC1, CRTC3, CRX, CRY1, CSNK2A1, CSRNP1, CTBP1, CTDP1, CTH, CTNNB1, CTNNBIP1, CTNND1, CUX1, DAB2IP, DACH1, DACT1, DACT2, DBP, DBX1, DCSTAMP, DDX3X, DEAF1, DHX9, DIDO1, DLX2, DLX4, DLX5, DMAP1, DMBX1, DMRT3, DMRTA1, DMRTA2, DMRTB1, DPRX, DUSP26, DYNC2I1, E2F2, E2F3, E2F5, E2F6, EBF3, EDEM2, EEF1A1, EGR1, EGR3, EGR4, EHF, ELF2, ELF3, ELF4, ELK3, ELK4, ELOA, ELOB, EMX1, EMX2, EN1, EN2, ENC1, ENO1, EOMES, EP300, ERCC3, ERCC4, ESR1, ESRRA, ESRRB, ETS1, ETV1, ETV2, ETV3, ETV4, ETV6, EVX2, EYA2, FHL2, FIZ1, FOS, FOSB, FOSL2, FOXA2, FOXA3, FOXB1, FOXB2, FOXC1, FOXD2, FOXD3, FOXD4, FOXE1, FOXE3, FOXF1, FOXF2, FOXG1, FOXH1, FOXI1, FOXJ1, FOXJ2, FOXJ3, FOXK1, FOXK2, FOXL1, FOXL2, FOXN3, FOXO1, FOXO3, FOXO6, FOXP1, FOXP2, FOXP4, FOXS1, FZD1, FZD2, GABPB1, GATA2, GATA3, GATA4, GATA5, GATA6, GATAD1, GATAD2A, GBX2, GFI1, GFI1B, GLI1, GLI2, GLI3, GLI4, GLIS2, GLIS3, GPBP1L1, GRHL3, GSC, GSK3B, GTF2A1, GTF2B, GTF2E2, GTF2F1, GTF2I, HAND1, HAND2, HBP1, HCFC1, HDAC4, HDAC5, HDAC7, HDAC9, HELT, HES1, HES3, HES4, HES6, HESX1, HEY1, HEY2, HIC1, HIF1A, HIF3A, HIVEP2, HIVEP3, HLX, HMG20A, HMGA1, HMGA2, HMOX1, HMX1, HMX2, HNF1B, HNRNPK, HOXA2, HOXB1, HOXB2, HOXB4, HOXB7, HOXB9, HOXC13, HOXC4, HOXC9, HOXD1, HRAS, HSF4, HTT, ID1, ID2, ID3, IKZF1, IKZF4, IL10, IL1B, IL5, INSM1, IRF1, IRF2, IRF7, IRX1, IRX2, IRX3, IRX4, IRX5, ISL1, ISL2, ISX, IVNS1ABP, JAZF1, JDP2, JUN, JUNB, JUND, JUP, KAT5, KAT6A, KAT6B, KAT8, KCTD15, KDM3A, KDM5A, KDM5B, KIRREL1, KLF1, KLF10, KLF11, KLF12, KLF13, KLF15, KLF16, KLF4, KLF6, KLF7, KLF9, KRAS, LBX1, LBX2, LCOR, LDB1, LDB2, LHX1, LHX2, LHX4, LHX5, LHX8, LHX9, LIF, LITAF, LMO4, LMX1A, LMX1B, LRP8, LZTR1, LZTS1, MACROH2A1, MAD2L2, MAF, MAFA, MAFB, MAFF, MAFG, MAFK, MAP3K7, MAPK10, MAPK11, MAPK3, MAPK9, MAZ, MDFI, MDM2, MECOM, MED24, MED27, MED30, MEF2C, MEF2D, MEIS1, MEIS2, MEIS3, METTL21A, MGA, MITF, MIXL1, MKX, MLXIPL, MNT, MNX1, MRPL36, MSC, MSRB2, MSX1, MSX2, MTA2, MTDH, MTF2, MXI1, MYB, MYBL2, MYC, MYCN, MYNN, NAB2, NANOGP8, NCOA1, NCOA6, NEUROD1, NEUROD2, NEUROD4, NEUROG3, NFAM1, NFATC1, NFATC2, NFATC3, NFE2L1, NFE2L3, NFIA, NFIB, NFIL3, NFIX, NFKB2, NFKBIA, NFKBID, NFYA, NFYC, NHLH2, NKX1-2, NKX2-1, NKX2-2, NKX2-3, NKX6-1, NLK, NLRP12, NOCT, NODAL, NPAS1, NPAS2, NPAS4, NPM1, NR1D1, NR1H2, NR2C2, NR2E1, NR2F1, NR2F2, NR2F6, NR3C1, NR3C2, NR4A2, NR4A3, NR5A2, NR6A1, NRF1, NTRK1, OCA2, OLIG3, ONECUT1, ONECUT2, ONECUT3, OPTN, ORAI1, OSR1, OTP, OTX1, OTX2, PARD6A, PARP1, PATZ1, PAX2, PAX3, PAX5, PAX6, PAX7, PAX9, PBX1, PDLIM1, PDX1, PELP1, PER1, PER2, PFDN1, PHC2, PHF20, PIAS1, PIAS4, PIM1, PITX1, PITX2, PKD1, PKNOX1, PKNOX2, PLPP3, PMF1, POLR1G, POLR2B, POLR2C, POLR2E, POU3F1, POU3F2, POU3F3, POU3F4, POU4F2, POU4F3, POU5F1, POU5F1B, PPARGC1A, PPP1R13L, PRCC, PRDM1, PRDM16, PRKCA, PRKCD, PRKCE, PRKCH, PRKCZ, PRKD2, PRMT2, PRNP, PROX1, PRRX1, PSMA6, PTCH1, PURA, RAB23, RAD23B, RARA, RARG, RBBP8, RBFOX2, RBL1, RBPJ, RBPJL, RCOR1, RCOR2, RELB, RELT, RERE, REST, REXO4, RFX3, RFX4, RFX5, RFXAP, RIPK1, RIPK2, RIPK4, RLIM, RNF19A, RNF4, RORA, RPS6KA1, RREB1, RUNX1T1, RUNX3, RXRA, SALL1, SALL2, SALL3, SALL4, SATB2, SCAND3, SCAP, SCARF1, SCGB3A2, SCRT1, SF1, SHH, SIGIRR, SIM1, SIM2, SIN3A, SIRT1, SIRT2, SIX1, SIX3, SIX5, SKOR1, SMAD2, SMAD3, SMAD4, SMAD6, SMAD7, SMARCB1, SMO, SNAI1, SNAPC2, SORT1, SOST, SOX1, SOX11, SOX12, SOX13, SOX14, SOX17, SOX2, SOX21, SOX3, SOX30, SOX4, SOX5, SOX9, SP1, SP110, SP140, SP3, SP5, SP8, SPEN, SPIB, SPOPL, SRCAP, SREBF1, SREBF2, SRF, ST18, STAT3, STAT4, STAT5B, STK4, SUB1, SUPT3H, TAB2, TAB3, TACC1, TADA2B, TAF10, TAF4, TAF6L, TBK1, TBL1X, TBPL1, TBR1, TBX15, TBX19, TBX2, TBX20, TBX22, TBX3, TBX5, TBXT, TCEAL1, TCF20, TCF25, TCF3, TCF4, TCF7L1, TCF7L2, TCFL5, TEAD1, TEAD2, TEAD3, TEAD4, TEF, TFAP2A, TFAP2C, TFAP2E, TFAP4, TFB1M, TFCP2L1, TFDP3, TFEC, TGFBR3, TGIF1, TGIF2, THBS1, TICAM1, TLE1, TLE4, TLX3, TNFAIP3, TNFRSF11A, TNFSF13B, TNIP2, TP53, TP63, TRAF2, TRAF5, TRERF1, TRIB1, TRIM13, TRIM22, TRIM25, TRIM27, TRIM31, TRIM32, TRIM38, TRIM62, TRIM8, TRPS1, TSC22D2, TSC22D3, TSHZ3, TUT4, TWIST1, UBC, UBE2I, UBR5, UBTF, UNCX, USP7, VAV1, VAX1, VDR, VEGFA, VSX2, WFS1, WNT5A, WT1, WWOX, WWTR1, XPC, YAP1, YBX1, YEATS4, YWHAZ, YY1, ZBTB20, ZBTB25, ZBTB35, ZBTB38, ZBTB4, ZC3H12A, ZEB1, ZEB2, ZFHX3, ZFP36L1, ZFP36L2, ZFP42, ZFPM1, ZGPAT, ZHX2, ZIC1, ZIC2, ZIC3, ZKSCAN5, ZMYM2, ZMYND8, ZNF165, ZNF202, ZNF217, ZNF225, ZNF24, ZNF274, ZNF292, ZNF302, ZNF311, ZNF320, ZNF367, ZNF391, ZNF396, ZNF397, ZNF398, ZNF423, ZNF436, ZNF438, ZNF446, ZNF496, ZNF518B, ZNF521, ZNF565, ZNF621, ZNF622, ZNF628, ZNF639, ZNF665, ZNF668, ZNF675, ZNF696, ZNF711, ZNF789, ZNF808, ZNF83, ZNF92, ZRANB2, ZSCAN10, ZSCAN2, ZSCAN20, ZSCAN22, ZXDC

Column: 12864_2016_3077_MOESM2_ESM.xlsx-Sheet_S5-Unnamed_37
Genes (473): ABT1, ADNP, ADNP2, AGT, AKNA, ALX1, ANKRD1, ARHGEF2, ARID3A, ARRB1, ASCL1, ASH1L, ASPSCR1, ATF1, ATF3, ATF4, ATF7IP, ATF7IP2, BACH1, BACH2, BATF3, BAZ2A, BCL3, BCL6, BCLAF1, BCOR, BHLHE40, BMAL1, BMPR1A, BRD3, BRD7, BTAF1, CAMK1G, CAPN3, CASZ1, CBX5, CCND1, CCND2, CCND3, CD19, CD34, CDCA7, CDK5, CDK9, CDYL, CEBPA, CEBPB, CEBPD, CEBPG, CEP162, CERS2, CERS6, CHD4, CITED2, CITED4, CMIP, CMKLR1, CNOT7, CNOT8, COMMD7, CREB3, CREB3L1, CREB3L2, CREB3L4, CREB5, CREBBP, CREBRF, CREM, CRY1, CSRNP1, CTBP1, CTDP1, CTNND1, DAB2IP, DACT1, DAP, DBP, DDX3X, DHX9, DIDO1, DLX2, DMRTA1, DUSP26, DYNC2I1, E2F3, E2F5, E2F6, EBF3, EDA, EEF1A1, EGR1, EGR3, ELF2, ELF3, ELF4, ELK3, ELK4, ENC1, ENO1, EP300, ERG, ESRRA, ETS2, ETV1, ETV3, ETV6, FBXW7, FOS, FOSB, FOSL2, FOXC2, FOXD3, FOXF1, FOXH1, FOXJ1, FOXJ2, FOXJ3, FOXK1, FOXK2, FOXL1, FOXO1, FOXO3, FOXO4, FOXO6, FOXP1, FOXP4, FUBP1, GABPB1, GAS6, GATA2, GATA3, GATA4, GATA6, GLI1, GLI2, GLI3, GLIS3, GPBP1, GPBP1L1, GSK3B, GTF2A1, GTF2B, GTF2H1, GTF2H5, GTF2IRD1, HAND1, HAND2, HCFC1, HDAC5, HDAC7, HDAC9, HES1, HES4, HES6, HEY1, HHEX, HIC1, HIF3A, HIVEP1, HIVEP2, HIVEP3, HLF, HLX, HMBOX1, HMG20A, HMGA1, HMGA2, HMOX1, HNRNPD, HNRNPK, HOXB4, HTT, ID1, ID2, ID3, IFI16, IKBKB, IRAK3, IRF7, IRX1, IRX2, IRX3, IRX5, ISL1, ISL2, IVNS1ABP, IWS1, JMY, JUN, JUNB, JUND, JUP, KAT5, KAT6A, KAT6B, KCTD15, KDM3A, KDM5A, KDM5B, KIRREL1, KLF10, KLF11, KLF12, KLF13, KLF15, KLF16, KLF3, KLF6, KLF7, KLF9, LCOR, LDB1, LEF1, LMO4, LMX1A, LMX1B, LRP8, LZTS1, MAF, MAFF, MAFG, MAMSTR, MAPK11, MAPK7, MAZ, MDFI, MDM2, MECOM, MECP2, MED13, MED24, MEF2D, MEIS1, MEIS2, METTL21A, MGA, MKX, MLLT10, MLX, MNT, MORF4L2, MRPL36, MTDH, MTPN, MXI1, MYC, MYCN, MYNN, NAB2, NCOA6, NFATC1, NFATC2, NFATC3, NFATC4, NFE2L1, NFE2L3, NFIA, NFIB, NFIL3, NFKB2, NFKBID, NFYA, NFYB, NFYC, NKX2-5, NLK, NOCT, NOD1, NPAS1, NPM1, NR1D1, NR1H2, NR2C1, NR2C2, NR2F1, NR2F2, NR2F6, NR3C1, NR4A1, NR4A2, NR4A3, NR6A1, NTHL1, ONECUT1, ORAI1, ORC6, OSR1, PATZ1, PAX3, PBX1, PBX3, PBXIP1, PCGF2, PDGFC, PER1, PER2, PHC2, PHF20, PHF8, PIGM, PIM1, PITX2, PKNOX1, PKNOX2, PLPP3, PMF1, POGZ, POLR1G, POLR2E, POU2F1, PRCC, PRDM5, PRKCE, PRKCZ, PRKD2, PRMT2, PROX1, PSMA6, PTCH1, PTEN, PTTG1IP, PUF60, PURB, RAB23, RARG, RBBP8, RBFOX2, RBL1, RBL2, RBM14, RBPJ, RCOR1, RCOR2, RELB, REST, RFX1, RFX3, RFX5, RIOX2, RIPK1, RIPK2, RNF19A, RNF4, RPS6KA1, RREB1, RXRA, SALL1, SATB2, SCMH1, SEBOX, SIAH1, SIN3A, SIX5, SKOR1, SMAD2, SMAD3, SMAD4, SMAD6, SMAD7, SMARCB1, SMO, SNAI1, SNAI2, SNAI3, SOX11, SOX12, SOX4, SOX9, SP1, SP2, SP3, SPEN, SRCAP, SREBF1, SRF, STAT4, STK4, SUPT3H, SUPT4H1, TAB2, TACC1, TAF12, TAF1C, TAF6L, TAL1, TBL1X, TBPL1, TBX2, TBX20, TBX3, TBX5, TCF12, TCF20, TCF25, TCF7L1, TCF7L2, TEAD1, TEAD2, TEAD4, TEF, TFAP4, TFCP2L1, TGIF2, THBS1, THBS4, THRB, TRAF2, TRAF5, TRERF1, TRIB1, TRIM25, TRIM32, TRIM62, TRIM8, TSC22D2, TSC22D3, TSHZ1, TSHZ2, TUT4, TWIST2, UBC, UBTF, URI1, USF2, VEGFA, VEZF1, VSX2, WNT2, WNT5A, XRCC6, YAP1, YBX1, YEATS4, YWHAZ, YY1, ZBED6, ZBTB25, ZBTB35, ZBTB38, ZBTB4, ZC3H12A, ZEB1, ZEB2, ZFHX3, ZFP36L1, ZFP36L2, ZFPM1, ZKSCAN4, ZKSCAN5, ZMYM2, ZMYND8, ZNF165, ZNF217, ZNF225, ZNF24, ZNF274, ZNF311, ZNF320, ZNF367, ZNF398, ZNF423, ZNF436, ZNF438, ZNF496, ZNF518B, ZNF521, ZNF628, ZNF665, ZNF668, ZNF696, ZNF711, ZNF770, ZNF808

Column: 12864_2016_3077_MOESM2_ESM.xlsx-Sheet_S5-Unnamed_38
Genes (675): AATF, ADNP, ADNP2, AFF1, AFF4, AHR, AHRR, ALX1, ALX4, APEX1, ARHGEF2, ARID3A, ARID3B, ARID4A, ARID5A, ARID5B, ARRB1, ARRB2, ASPSCR1, ATF1, ATF3, ATF4, ATF7IP, ATG7, ATOH8, BACH1, BACH2, BARHL1, BARX2, BAZ2A, BBX, BCL11B, BCL3, BCL6, BCLAF1, BCOR, BEX1, BHLHE22, BHLHE40, BHLHE41, BMAL1, BMP7, BMPR1A, BNC2, BRD3, BRF2, BTAF1, BTG2, BTRC, CAMK1D, CAMK1G, CAMTA2, CASZ1, CBFA2T2, CBFB, CBL, CBX5, CC2D1B, CCND1, CCND2, CCND3, CD19, CD36, CDH1, CDK1, CDK5, CDK9, CEBPB, CEBPD, CERS4, CFLAR, CHD4, CITED2, CLOCK, CMIP, CNBP, CNOT7, COMMD1, CREB3, CREB3L1, CREB3L2, CREB3L4, CREB5, CREBBP, CREBRF, CREM, CRY2, CSRNP1, CTBP1, CTCF, CTDP1, CTNNB1, CTNNBIP1, CTNND1, CUX1, DAB2IP, DACH1, DACT1, DACT2, DAP, DBP, DBX1, DDX3X, DEAF1, DEDD, DEDD2, DHX9, DLX1, DLX2, DLX4, DMRT3, DMTF1, DPF1, DYNC2I1, DYRK2, E2F3, E2F5, E4F1, EBF3, EBF4, ECSIT, EEF1A1, EGLN1, EGR1, EGR3, ELF2, ELK4, ELOB, EMX1, EMX2, EN2, ENC1, ENO1, EP300, ESRRA, ETHE1, ETS2, ETV1, ETV2, ETV3, ETV5, ETV6, FIZ1, FLNA, FOS, FOSB, FOSL2, FOXB1, FOXC1, FOXC2, FOXD1, FOXD2, FOXD3, FOXF1, FOXG1, FOXH1, FOXJ1, FOXJ2, FOXJ3, FOXK2, FOXL1, FOXL2, FOXN2, FOXN3, FOXO1, FOXO3, FOXO4, FOXO6, FOXP1, FOXP2, FOXP4, FZD1, FZD2, FZD4, GABPB1, GATA2, GATA3, GATA6, GATAD2A, GBX2, GCM2, GLI1, GLI2, GLI3, GLI4, GLIS2, GLIS3, GPBP1, GPBP1L1, GRHL3, GSK3B, GTF2A1, GTF2B, GTF2E2, GTF2H1, GTF2I, GTF2IRD1, GTF3C6, HAND2, HBP1, HCFC1, HDAC2, HDAC5, HDAC7, HDAC9, HES1, HES4, HES6, HES7, HEY1, HEY2, HHEX, HIC1, HIF3A, HIVEP1, HIVEP2, HIVEP3, HLF, HLX, HMBOX1, HMG20A, HMGA2, HMGB1, HMGB2, HMOX1, HNF1B, HNF4G, HNRNPD, HNRNPK, HOXA11, HOXA2, HOXA6, HOXA9, HOXB1, HOXB13, HOXB2, HOXB4, HOXB7, HOXC10, HOXC4, HOXC9, HOXD1, HOXD3, HOXD4, HTT, ID1, ID2, ID3, IKBKB, IKZF4, IL5, IL6, IRF1, IRF7, IRF8, IRX2, IRX3, IRX5, ISL2, IVNS1ABP, JDP2, JMY, JUN, JUNB, JUND, JUP, KAT2B, KAT5, KAT6B, KAT7, KCTD1, KCTD15, KDM5B, KIRREL1, KLF10, KLF11, KLF12, KLF13, KLF14, KLF15, KLF16, KLF17, KLF3, KLF4, KLF5, KLF6, KLF7, KLF9, KRAS, LBX1, LBX2, LCOR, LDB1, LEF1, LHX1, LHX9, LIF, LITAF, LMO4, LMX1B, LZTS1, MAF, MAFB, MAFF, MAFG, MAFK, MALT1, MAMSTR, MAP3K7, MAPK10, MAPK3, MAPK7, MAPK8, MAPK9, MAPKAPK3, MAX, MAZ, MDFI, MDM2, MECOM, MED13, MED24, MEF2C, MEF2D, MEIS1, MEIS2, MEOX1, MET, METTL21A, MKKS, MKX, MMP14, MNT, MORF4L2, MRPL36, MRTFA, MSRB2, MSX1, MTDH, MXI1, MYB, MYC, MYCN, MYNN, MYT1L, NAA15, NAB1, NCOA1, NCOA6, NEUROG2, NF1, NFAM1, NFAT5, NFATC1, NFATC2, NFATC3, NFATC4, NFE2L1, NFE2L3, NFIA, NFIB, NFIL3, NFIX, NFKB1, NFKB2, NFKBIA, NFKBID, NFKBIE, NFKBIZ, NFYA, NFYC, NKX2-3, NKX2-4, NKX6-1, NKX6-2, NLK, NOTCH1, NPAS2, NR1D1, NR1D2, NR2C2, NR2F1, NR2F2, NR2F6, NR3C1, NR4A1, NR4A2, NR4A3, NR6A1, NTHL1, OPTN, ORAI1, ORAI3, OSR1, OTX2, OVOL1, PARP1, PATZ1, PAX2, PAX6, PBX1, PBX3, PCBD1, PDGFC, PEG3, PELI1, PER1, PER2, PFDN1, PHC2, PHF20, PHF8, PHTF1, PIAS1, PIM1, PITX2, PKNOX1, PKNOX2, PLAGL1, PLAGL2, PLPP3, POGZ, POLR2H, POLR2I, POU2F3, POU3F2, POU3F3, POU4F1, POU5F2, PPARA, PPARGC1A, PPARGC1B, PRCC, PRDM1, PRDM16, PRDM5, PRKCA, PRKCD, PRKCE, PRKD2, PRMT2, PROX1, PSMA6, PSMA7, PTCH1, PTTG1IP, RAB23, RAD23B, RARA, RARG, RBBP8, RBFOX2, RBL2, RBPJ, RCOR1, RCOR2, REL, RELA, RELN, RERE, REST, RFX1, RFX3, RIPK1, RIPK2, RIPK4, RNF19A, RORA, RPS6KA1, RREB1, RUNX1T1, RUNX3, RXRA, SALL1, SALL2, SALL3, SALL4, SATB2, SCAP, SCARF1, SCML1, SETD6, SF1, SGK1, SHH, SHOX2, SIAH1, SIK1, SIM1, SIM2, SIN3A, SIRT1, SIX1, SIX2, SIX4, SIX5, SKI, SKOR1, SLC2A4RG, SMAD2, SMAD3, SMAD4, SMAD6, SMAD7, SMAD9, SMARCA4, SNAI1, SNAI2, SOX1, SOX11, SOX12, SOX13, SOX21, SOX30, SOX4, SOX9, SP1, SP2, SP3, SP4, SP8, SPEN, SPHK1, SPOPL, SRCAP, SREBF1, SREBF2, SRF, SRI, STAT3, SUB1, SUPT3H, SUPT4H1, TAB2, TACC1, TAF10, TAF4, TAF6L, TAL1, TBL1X, TBPL1, TBR1, TBX18, TBX2, TBX3, TBX6, TCEA2, TCEAL1, TCF12, TCF20, TCF21, TCF25, TCF4, TCF7L1, TCF7L2, TEAD1, TEAD2, TEAD3, TEAD4, TEF, TFAM, TFAP2A, TFAP2B, TFAP4, TFCP2, TFDP1, TGFBR3, TGIF1, TGIF2, THBS1, THRB, TICAM1, TLE1, TLE4, TNFAIP3, TNIP2, TP63, TRAF1, TRAF3, TRERF1, TRIB1, TRIB2, TRIM13, TRIM25, TRIM26, TRIM29, TRIM31, TRIM38, TRIM62, TRIM8, TRPS1, TSC22D1, TSC22D2, TSC22D3, TSHZ1, TSHZ2, TSHZ3, TUT4, TWIST2, TXN, UBC, UBE2I, UBE2N, UBE2V1, UBR5, UBTF, UFL1, UNCX, USF2, VAX2, VEGFA, VEZF1, WDR11, WFS1, WNT5A, WT1, WWOX, WWTR1, XPO1, XRCC5, YAF2, YAP1, YBX1, YEATS4, YWHAZ, YY1, ZBTB1, ZBTB35, ZBTB38, ZC3H12A, ZEB1, ZEB2, ZFAT, ZFHX3, ZFHX4, ZFP36L1, ZFP36L2, ZHX2, ZIC2, ZMYM2, ZMYND8, ZNF133, ZNF135, ZNF217, ZNF219, ZNF225, ZNF24, ZNF251, ZNF274, ZNF292, ZNF302, ZNF320, ZNF345, ZNF367, ZNF423, ZNF436, ZNF438, ZNF444, ZNF446, ZNF467, ZNF496, ZNF518B, ZNF521, ZNF611, ZNF616, ZNF628, ZNF630, ZNF639, ZNF668, ZNF696, ZNF717, ZNF750, ZNF789, ZNF83, ZSCAN18

Column: 12864_2016_3077_MOESM2_ESM.xlsx-Sheet_S5-Unnamed_39
Genes (508): ADAM8, ADNP, AFF4, AKNA, ALX3, APBB2, ARID3A, ARID5A, ARRB2, ATF1, ATF3, ATF7IP, BACH2, BARHL1, BARHL2, BARX2, BATF3, BAZ2A, BCL11B, BCL3, BCL6, BCLAF1, BCOR, BEX1, BHLHE40, BHLHE41, BMP7, BMPR1A, BSX, BTAF1, BTG2, CAMK1D, CAMK1G, CAPN3, CBX5, CCND1, CCND2, CCND3, CD19, CDK2, CDK9, CEBPA, CEBPB, CEP162, CERS2, CERS4, CFLAR, CHD4, CITED2, CITED4, CMIP, CMKLR1, CREB3L1, CREB3L2, CREB3L4, CREBBP, CREBRF, CREM, CRX, CSRNP1, CTDP1, CTNNB1, CTNND1, DAB2IP, DACT1, DBP, DBX1, DCSTAMP, DDX3X, DIDO1, DLX1, DLX4, DMAP1, DMBX1, DMRTA1, DMRTB1, DMTF1, DPF1, DYNC2I1, E2F1, E2F3, E2F5, E2F6, E2F8, EBF2, EDEM2, EEF1A1, EGR1, EGR3, EGR4, ELF2, ELF3, ELF4, ELK3, ELOB, EMX1, EN1, EN2, ENC1, ENO1, EOMES, ESRRA, ESRRB, ETS1, ETS2, ETV2, ETV3, ETV5, ETV6, EZH2, FBXW7, FIZ1, FLI1, FLNA, FOS, FOSB, FOSL2, FOXB1, FOXC1, FOXD2, FOXD3, FOXF1, FOXF2, FOXH1, FOXJ1, FOXJ2, FOXJ3, FOXK2, FOXL1, FOXL2, FOXN1, FOXO3, FOXO4, FOXP1, FOXP4, FZD2, FZD4, GABPB1, GAS6, GATA3, GATA4, GATA5, GATA6, GLI1, GLI2, GLI3, GLI4, GLIS2, GLIS3, GPBP1, GPBP1L1, GSC, GTF2A1, GTF2H1, GTF2I, HAND1, HCFC1, HDAC7, HDAC9, HES1, HES3, HES4, HES6, HESX1, HEY1, HIC1, HIF3A, HIVEP2, HLX, HMGA1, HMGA2, HMGB2, HMOX1, HOPX, HOXB1, HOXC13, HTATSF1, HTT, ID2, ID3, IRAK3, IRF1, IRF7, IRF8, IRX1, IRX2, IRX3, ISL1, ISL2, IVNS1ABP, IWS1, JAK2, JDP2, JMY, JUN, JUNB, JUP, KAT2B, KAT5, KAT6A, KAT6B, KAT8, KCTD15, KDM3A, KDM5A, KIRREL1, KLF1, KLF10, KLF11, KLF12, KLF13, KLF15, KLF16, KLF3, KLF4, KLF5, KLF6, KLF7, KLF9, LBX1, LBX2, LCOR, LDB1, LDB2, LEF1, LHX1, LHX8, LITAF, LMO4, LMX1B, LRP8, LZTR1, LZTS1, MACROH2A1, MAF, MAFF, MAFG, MAFK, MAPK11, MAZ, MDFI, MDM2, MED27, MEF2D, MEIS1, MEIS2, MEIS3, MEOX1, MESP2, METTL21A, MGA, MKKS, MKX, MLXIPL, MNT, MNX1, MORF4L1, MRTFA, MSX1, MSX2, MTA3, MYB, MYBL2, MYC, MYCN, MYNN, MYT1L, MZF1, NAB1, NAB2, NCOA1, NEUROD1, NF1, NFAM1, NFE2L1, NFE2L3, NFIA, NFIB, NFKB2, NFYA, NFYC, NKX2-1, NKX2-3, NKX6-3, NLRP12, NOD1, NPAT, NR1D1, NR1D2, NR2C1, NR2F1, NR2F2, NR2F6, NR4A2, NR4A3, NR6A1, NTHL1, NTRK1, ONECUT1, OPTN, ORAI1, OSR1, OVOL1, PATZ1, PAX3, PBX1, PCBD1, PDLIM1, PDX1, PELI1, PER1, PER2, PHC2, PHF20, PIM1, PKNOX1, PKNOX2, POGZ, POLR1G, POLR2B, POLR2E, PPARGC1A, PRCC, PRDM1, PRDM16, PRKCA, PRKCE, PRKCH, PRKD1, PRKD2, PRMT2, PROX1, PRRX2, PTCH1, PTGIS, PTTG1IP, RBBP8, RBFOX2, RBPJ, RBPJL, RCOR1, RCOR2, RELB, RERE, RHOXF1, RIPK2, RNF10, RNF19A, RNF4, RORC, RREB1, RXRA, RXRB, SALL1, SALL3, SALL4, SCAND3, SCMH1, SETD6, SF1, SIM1, SIN3A, SIRT1, SIX1, SIX3, SIX5, SKOR1, SMAD2, SMAD3, SMAD6, SMAD7, SMARCB1, SNAI1, SNAI2, SNAI3, SNAPC2, SOX11, SOX13, SOX2, SOX3, SOX5, SOX9, SP1, SP3, SP5, SP6, SP8, SPEN, SPHK1, SRCAP, SREBF1, SRF, ST18, STAT1, STK4, STON1, SUB1, SUPT4H1, TAB2, TACC1, TAF12, TAF6L, TBL1X, TBX15, TBX2, TBX20, TBX4, TCF20, TCF24, TCF25, TCF3, TCF4, TCF7L2, TCFL5, TEAD1, TEAD2, TEAD4, TEF, TFAP2B, TFAP4, TFB1M, TFCP2, TFCP2L1, TGIF1, TGIF2, THBS1, TICAM1, TLE4, TLX3, TNFAIP3, TP53, TRAF5, TRERF1, TRIB1, TRIM25, TRIM27, TRIM32, TRIM62, TRIM8, TRRAP, TSC22D2, TSC22D3, TSC22D4, TSHZ3, TWIST1, TWIST2, UBC, UFL1, UNCX, URI1, USF2, VAV1, VEGFA, WDR11, WNT5A, WWOX, XRCC6, YAP1, YBX1, YEATS4, YWHAZ, YY1, ZBTB1, ZBTB16, ZBTB35, ZBTB38, ZBTB4, ZC3H12A, ZEB2, ZFHX3, ZFP36L1, ZFP36L2, ZFP42, ZFPM1, ZGPAT, ZHX1, ZHX2, ZIC3, ZKSCAN2, ZKSCAN4, ZKSCAN5, ZMYM2, ZMYND8, ZNF217, ZNF225, ZNF24, ZNF274, ZNF292, ZNF302, ZNF311, ZNF320, ZNF35, ZNF423, ZNF436, ZNF438, ZNF496, ZNF518B, ZNF616, ZNF628, ZNF629, ZNF668, ZNF696, ZNF789, ZNF808, ZNF83, ZSCAN10, ZSCAN2, ZSCAN22
